Paper: PMC3834312
Gene lists read by software from the paper's tables and supplementary files (Rummagene). Names were converted to human gene symbols, whatever the organism studied; row order is not kept.

Column: pone.0080746.s006.doc-0-Table_S1_Nucleolar_and_Nuclear_Envelope_Proteins_Interacting_with_BRD4-SF_by_MS
Caption: a number of nucleolar proteins, one of which is the metastasis susceptibility protein RRP1B (**Table S1**)  (DOC)  Click here for additional data file
Genes (138): SAR1A, RRP12, UCHL5, TOP2A, TRRAP, DDB1, DDX27, DDX47, RRS1, LEMD3, SCFD1, WIZ, FXR1, YLPM1, NOL6, DDX10, UTP11, NAT10, MDC1, RFC2, CHERP, SRPK1, ZAP70, AP2A1, TSR1, PWP2, XRCC1, TBL2, PRPF3, CPSF3, ACSL3, RRBP1, RPA2, WDR36, NUSAP1, PRDX6, DPY30, LYAR, TMED9, NOL8, DDX54, BLK, ABT1, RBM23, SRP68, ELF1, RBM42, IMP3, PDIA4, PHC2, POP1, NOL12, SPCS3, MTX1, RRP1B, U2AF2, UBTF, CTCF, DRG1, NOC4L, RAB2A, MTA2, GMFB, XPO5, HDAC2, RAB14, RRAS, STT3B, RFC3, PRDX1, TOP2B, ZC3H4, ASPH, DPM1, TOP1, DDX51, NOP16, RASA2, CD2AP, UTP18, RBM27, PSPC1, RBM19, CEBPZ, AATF, TBL3, MYH14, MCM2, EIF3D, CPSF1, LIMS1, PGM2, GSTP1, NOP14, DYSF, SENP3, MCM6, RTN3, SRPRB, SMC3, GTPBP4, ATP5MG, GNL3, PIGT, COPG1, DDX56, JMJD6, ARRB2, LCP2, LAS1L, HAX1, NOC3L, PURA, RAB6A, NUMA1, TEX10, AP1G2, NOL10, BMS1, RNPS1, SIRT3, PARP1, WDR3, DDX24, WDR33, RAB7A, SSRP1, WDR18, FXR2, DDX50, CNOT1, DDX18, PELP1, FRG1, MCM7, RRP1, ZFR, MCM4
